Paper: PMC8326127
Gene lists read by software from the paper's tables and supplementary files (Rummagene). Names were converted to human gene symbols, whatever the organism studied; row order is not kept.

Column: ijbsv17p2970s2.xls-Sheet1-symbol
Caption: Supplementary table 2  Click here for additional data file
Genes (275): ABCA6 ABCA8 ABCA9 ABLIM1 ABLIM3 ACKR1 ADAM33 ADAMDEC1 ADAMTS3 ADCY4 ADGRF5 ADGRL4 ADH1B ADH1C ADIRF ADM AEBP1 AIM2 AKR1C3 ALPK2 AMOTL2 ANGPTL1 ANK2 ANKRD29 ANXA3 AOC3 APLNR APOD APOLD1 AQP1 ARSI ASPA ASPN ASTN1 BCHE BDKRB2 BMP2 BTNL9 C16orf89 C17orf58 C1QB C3orf80 C5orf46 CAPG CAPN6 CAV1 CAVIN2 CCDC167 CCDC178 CCL21 CCN4 CD34 CD36 CDH11 CDH5 CDKN2A CEMIP CFD CHRDL1 CHSY3 CILP2 CLDN5 CLEC5A CMPK2 COL10A1 COL11A1 COL6A6 COL8A2 COMP CORIN COXFA4L3 CREB5 CXCL10 CXCL11 CYP26A1 CYYR1 DACT1 DCLK1 DCX DENND2A DEPDC7 DLK1 DUSP6 EBF1 ECRG4 ECSCR EDNRB ELOVL7 EMCN ENC1 ENPP2 ENTREP1 EPYC EVI2A F2RL1 FABP4 FAM162B FAP FCGBP FCGR3B FHL1 FHOD3 FMO2 FNDC1 FOS FOSB FREM1 FZD1 GALNT16 GATA3 GDF10 GIMAP7 GJB2 GPC3 GPC6 GPIHBP1 GPR146 GPX3 GREM1 GRP GXYLT2 HBB HK2 HPSE HS3ST3A1 HSD17B6 IGSF10 IL21R IL33 IL6 INHBA ISG15 ITGBL1 ITIH5 ITM2A JAM2 JUN KANK3 KANK4 KBTBD11 KIF26B KLF2 KLF4 KLHL13 LAMP5 LIFR LONRF2 LOXL1 LPL LRFN5 LRRC15 LRRN4CL LY86 LYVE1 MAL2 MAMDC2 MATN3 MEOX1 MFAP2 MMP1 MMP13 MMP27 MMP9 MMRN1 MMRN2 MNDA MT-ND6 MYC MYCT1 MYO5C NAP1L5 NEFH NEURL1B NICOL1 NINJ2 NKX3-2 NOSTRIN NR4A2 OLR1 OSR1 P2RY14 PAMR1 PCOLCE2 PDE2A PDK4 PEAR1 PENK PKHD1L1 PLAGL1 PLAUR PLCB4 PLP1 PLPP4 PLPPR4 PLXDC2 PPARG PPL PRIMA1 PTGFR PTGS2 PTX3 RAB31 RASD1 RBP7 REEP1 RELN RERGL RHOU RNASE6 RSAD2 RUNDC3B S100A11 SALL4 SASH1 SASH3 SCARA5 SCN3A SCN4B SDC1 SELE SEMA3G SHE SHISA2 SLAMF8 SLC12A8 SLC16A14 SLC38A5 SMCO4 SMYD3 SNX10 SOX17 SOX7 SPHK1 SPP1 SPRY1 SPRY2 SRPX ST6GAL2 STARD9 STC2 STEAP4 SUGCT SULF1 SYBU SYNDIG1 SYNM TAC1 TAFA5 TDRD6 TFF3 TFPI TGFBR3 THSD7A TM4SF18 TMEM100 TMEM132C TMEM158 TMEM45A TMEM88 TNFSF13B TNFSF4 TNMD TPPP3 TREM2 TRIM59 TSPAN7 TSTD1 TYROBP UNC5B WIF1 WNT11 WNT2 ZBTB16 ZFP36 ZNF469
